Paper: PMC4949334
Gene lists read by software from the paper's tables and supplementary files (Rummagene). Names were converted to human gene symbols, whatever the organism studied; row order is not kept.

Column: BMRI2016-6945304.nxml--Unnamed_0
Caption: + (0.2534 × expression point of TSPAN9). All of these genes were reported previously (**Table 3**)  Five-gene functions in previous researchGPR128AGXTCYTH3C10orf76TSPAN9
Genes (5): ADGRG7, AGXT, ARMH3, CYTH3, TSPAN9
